Paper: PMC4891028
Gene lists read by software from the paper's tables and supplementary files (Rummagene). Names were converted to human gene symbols, whatever the organism studied; row order is not kept.

Column: oncotarget-07-9084.nxml--Variables
Caption: interaction of SF mutations with mutations of 18 other genes was shown in Table **3**  Association of SF mutation with other gene mutationsWhole cohort (n = 500)FLT3/ITDFLT3/TKDNRASKRASPTPN11KITJAK2WT1NPM1CEBPARUNX1MLL/PTDASXL1IDH1IDH2TET2DNMT3ATP53
Genes (15): ASXL1 CEBPA DNMT3A IDH1 IDH2 JAK2 KIT KRAS NPM1 NRAS PTPN11 RUNX1 TET2 TP53 WT1
